Paper: PMC7906610 (part 2 of 2)
Source: Rummagene, which extracts columns of genes from supplementary tables. Genes are given as human symbols even where the study used another organism, and not in the table's order.

Column: elife-57345-supp1.xlsx-A_eGenes-ENSG00000008130
Genes (601): COL6A1 PLIN4 FOXRED2 CCDC85C NLGN1 GFUS PRPH2 GM2A H3-3B CLCNKA XPR1 METTL27 LYST RMND5A KATNA1 BANP CHLSN EYA1 METTL2B FTL ACP6 YY1AP1 MPRIP ZFYVE21 SLC16A14 RNF181 MELTF HEBP2 ZBTB40 S100A3 CSNK1E CXADR PNMA8A CCT6A ISG15 PCDHB15 C1orf174 ZNF133 SIVA1 TMEM107 SEMA5A ZNF215 OSGEP TUB PLB1 COX6C AP5Z1 DIRAS1 RBM28 TBCCD1 PDK4 INPP5K MRPL52 MEF2A GAS2L3 DAAM1 SNX13 VWDE FJX1 SLC39A13 RNF6 WFS1 VAMP2 AGRN TMEM167A GEN1 APC2 TAF10 SLC12A2 CASP9 HADHB TIMM17A DARS2 LAMA2 BORCS6 CTDSP2 ECT2 GOSR2 HEATR1 HLA-A LAMC2 YDJC SIRPA CTTNBP2NL CPEB3 CEP104 PIGX JPH2 PLA2G4C KLHL25 PSMC6 BASP1 FYN NSA2 SLC51A RNF123 SFXN4 SETD9 TRIP11 UBALD2 DTYMK XRCC4 MIB2 VRK3 ZMYM5 WDR48 IL11 MBOAT7 CHMP7 CECR2 SCAMP5 SLC16A6 SLC30A5 RALBP1 CASQ1 PLN IL4R SREK1IP1 FREM2 MICAL3 CERCAM MAB21L4 UBQLN4 DUSP1 FGD6 C5orf63 FKRP MYBPC3 RRP12 IER5 SMCO1 RIGI IFFO2 PANK3 EYA3 DTX2 C1orf198 SSX2IP ZNF665 CDK2AP2 DHRS4 TMEM106B ERGIC1 LRRC8D LACC1 PPAN GRIN3B CLUH UBA5 IFT70A ARPC2 KMT5A SSC5D FAM161B SCD ZSWIM7 HTRA1 RIF1 DNAH10 NDUFA10 DPH3 MAD2L2 POT1 THEM6 CYP1A1 KYAT3 LHFPL2 MYH6 CSNK2A1 ADPRS GFRA1 STK24 CHDH HMG20B MAP2K3 DAGLB ATE1 ATP6V1E1 ZNF33B LAMC1 MORN4 TIMELESS MAP3K11 CERS2 CCDC50 PCDHB14 HDAC11 KCNJ5 SRSF11 KCNK3 LDHA EFR3A IREB2 TRMT61A MUC20 ST8SIA6 GLI3 PRRC2C STARD5 CDYL TNFRSF19 HSPA5 ZZZ3 OR2W3 PCSK4 ADO MRTO4 IGFBP3 BCO2 FHL3 SLC7A4 HSPG2 CCDC86 SCN4A EIF5B PES1 SGCD PEX11G THNSL2 TSSC4 UBE2Q1 CEP20 SLC7A8 AKR1B1 ZNF112 NUCB1 PLCE1 RCN3 L3MBTL2 OSTM1 FSCN1 FSIP2 LSM7 PKP2 SLFN5 ARMC10 EHD4 IGF1R ANO10 MYLK PATJ LAMA5 FOXRED1 NTN4 NFS1 EIF4E2 SAR1A TMEM221 ZBTB44 PWP2 BCR MRPL40 ARHGAP29 TAX1BP3 TEAD2 PDXK PELI2 SDC4 PPFIA4 SPN CCDC110 ZC3H12A ECHDC3 RBP1 DLD VSIR THY1 TMEM80 PCDHAC1 NID1 MROH1 FEM1A PUM1 MPZL1 TTC38 ANXA5 NEFH PLCD3 ACAA2 TSHZ1 C19orf12 WDR45B MSI2 AEN BIRC2 MARCHF1 IFT22 RO60 ARHGAP10 FIGN TIMM21 CHST12 QSOX1 COL2A1 ABCD4 TMEM67 DDX21 CMYA5 RER1 DTNA SCAMP2 PSMC3 NUDT2 FANCD2 CES4A LEPROT MARCHF3 PHRF1 ARL6IP4 RNF34 LYPLA1 NCLN ANKS6 ERAP2 MMRN2 ZNF404 RMP64 WDR7 IL1RAP TRIM11 CCDC57 TAFA5 ZFP41 CANX NBPF3 FCSK NDUFA9 TTLL1 DCHS1 LYNX1 SLC35F3 PAM PELP1 ARHGAP31 CCNI PEX26 PIGN LGALS8 NUDT9 TRANK1 MGAT5 ATG16L1 CHKB KIF26B ACSM5 CCDC81 CYP4V2 EEF1G RAB31 NFKBIA CDC37 INO80C PYROXD2 SH3PXD2A TTC23 CCDC66 CSRP1 ANXA7 PEX7 PYCR3 WSCD1 ARHGEF18 TMEM168 INPP5B SLX9 ACTA1 ZNF329 RAP1GAP2 TIA1 MAP3K7 SMPDL3A PRMT2 DNAJC7 AHNAK2 DNAH11 CHST15 CNN2 CGGBP1 BIN1 SOX13 PLPP3 GRAMD1A INA HCN2 CRIP1 PERP CBLN3 TRMU PLXNA2 DES CALHM6 DGUOK TPX2 JOSD1 OBSCN MCM9 CRACR2B UTP3 GNAZ RNASEL PRPF38A NMD3 TNNT2 ZNF436 DPY19L4 NEIL2 SHD MICU3 GALNT11 ADA2 RRAS2 GTPBP1 HSP90AA1 KRT8 NFIA EPHX2 SEMA5B LMBRD2 SEC61B NDUFS8 NIPA2 ENTPD4 PTMA LMOD3 GPR17 IDH3A RHPN1 ATP9A ACSF3 PARVA EIF2S3B STAM ZNF544 PLCD4 HPS4 APIP SCOC IL17RA CARD10 INSIG1 PCBP4 RBMXL1 YAE1 CHPT1 MZT2A HACL2 USP2 XRRA1 MAST3 TNFSF12 REST ACTC1 NRSN2 PRKRA IGHMBP2 NLRC5 ARSB MCFD2 SORD PITRM1 PSPH CCDC91 SLC2A13 EWSR1 ATXN7L2 GATAD2A ZNF354C BCKDK CYRIB CTSA TMED8 ODF2L STAT6 HKDC1 TSLIG1 QTGAL SNX19 NDRG3 RPUSD4 CCDC169 ADAMTS17 PTBP1 C20orf96 NIBAN1 SCG5 NLRP2 ISCA1 SPATA20 PLK5 RFC2 PGAP1 WDR91 RNH1 ATF2 ZNF580 ACOX1 PPIA TMEM260 STX7 INO80D MTA2 IPO4 RALGAPB CASQ2 APLP2 FBLN5 FLCN BMF EEF1D CCDC6 SLC5A12 NDFIP1 WNT11 ZDHHC2 PPFIA1 IGFBP5 TUBA3D KLHDC1 JAML PSMF1 RUVBL2 DDX19A CPS1 MRPS31 VDAC1 TNFRSF10C EMID1 DYNLT1 DLG1 COMT ACTRT3 PTPRM SMAD2 HLA-F COL18A1 DDX11 KLC1 VCAN ATP6V0E2 MGMT GRHL1 TACR2 RRP7A RABEP1 TAX1BP1 SCCPDH FANCI SDF4 ZNF74 TEP1 CDON PIEZO1 DPY19L1 GOPC NDUFV1 LGI2 GPR153 KCNJ12 MAN2B2 AIMP2 COG6 DRC8 TVP23B ZNF419 FAM184B ZNF302 IGF2BP1 TBX2 MYL5 FRA10AC1 CNN1 TGDS ZNF473 KAT14 NOP10 SPICE1 GALNT16 LRRC15 TRMT9B CASP8 CSMD2 DTX4 TMEM161A NAPRT CLPP SMC6 RHOD TANC1 ERAP1 CASP3 SRM BTN3A2 PREX2 PHF11 EIF3C HEMK2 CD320 ABCA7 PLEKHA4 AMOTL1 RPS9

Column: elife-57345-supp1.xlsx-B_eGenes-ENSG00000053372
Genes (556): MALSU1 CYP26B1 PDZD8 SEC22A NFIC FAM171B TMEM161A PLN CITED2 POLR2E IKBKB TMEM11 ANXA1 ZNF577 MFSD12 ZNF557 FADS3 TASOR DARS2 ZNF587B EIF6 IQCE RHPN1 RNF141 CERS6 SCAND1 EIF2S3B THRA AKIRIN1 SQOR TUBA3D ZNF717 AFG3L2 ANKMY2 PSMB6 SNRPN CCDC50 EBNA1BP2 MITF CUL2 STARD3NL UBE2Q2 SBNO2 FBLN5 LZTS2 MRPL48 STK11 ZNF721 ARID5B SLC16A14 PPFIA4 TMEM107 TBC1D9B DES NBPF3 CHMP2B LOX PGM5 HEMK2 PPP4R1 MORN4 IGFBP5 SYNDIG1L PRKRA TRIP11 DISP3 CLTCL1 TET1 C1orf174 POLR1B LTO1 RPS6KA2 RWDD3 SPNS2 SPIN1 THBS2 NDRG1 HNRNPA1 CHST10 EWSR1 MYL7 CCDC57 SLC51A ELMOD2 NEK11 RCC2 DMKN NAP1L4 PIWIL4 RAMAC RPUSD4 C1orf159 ENTPD6 APC COL6A1 C20orf96 PLA2G4C ULBP2 EFNB3 PLEKHA1 CFL2 ZNF419 CTSB TNFRSF19 VPS13A FEM1A ALG12 KIAA1586 METTL27 XPR1 ICA1 ZBTB47 SLC25A46 POPDC2 GTF2A1 SHC2 LYPLA1 ZNF585A MUC20 TACR2 LRRC42 TATDN2 CHID1 PPP1R3B GIPC1 GFUS LRRC15 USP31 GTPBP3 MYH6 LMNA CHORDC1 SLC17A9 PPP4R2 OBSCN LAMC2 PIGM ID4 PPP1R3C MYH7 FKBP10 RPAP1 NCLN HLA-A ZNF792 DENND5B BMP10 CHSY1 NUCB1 KIF26B RAPGEF3 LPAR3 CABLES2 CARM1 RAD52 PYGL ANTXR1 ZNF404 TEKTIP1 ACSF3 SV2C MOB2 LAMA2 HEATR1 PEX39 SUCLA2 RCN3 INHBB IL6ST PDLIM3 ZC3HC1 TGDS RADIL HELLS RNF34 MRPS10 ABHD10 ATP6V0E2 MZT2A CENPQ SRP14 CACNA1G CENPL NUDT15 RCAN1 TSSC4 ZFP41 SLC33A2 SPOCD1 SPTBN5 REEP1 PSPC1 PWP2 GRAMD1A NAV1 DTNA YIPF1 ASAH1 ABCA7 ZRANB1 DMAC2L AFF3 MYBBP1A AKAP13 POLR1H OR2W3 ARHGAP1 PSMD2 RRAS2 DELE1 ACOX3 VSIR STXBP4 AQP10 ESYT2 CES2 RRP12 VRK3 FRMD5 OSTM1 DCAF16 LHPP SEMA5A MAB21L4 CCT6A TWSG1 RELL1 DZIP3 ATP2B4 XPNPEP1 KLHDC7A ST6GALNAC2 AAAS MATN2 SMC2 ZNF44 DPAGT1 MED17 NT5C2 NTAN1 IWS1 SORD FRAS1 CFAP126 YES1 SAXO2 VCAN LGALS8 ISG15 TLE2 CYTH3 ARRDC1 SLC25A32 B4GALNT4 ECHDC3 NENF ZNF845 UBQLN1 AMOTL1 GFM1 PRKD2 ARF6 ERAP2 BLVRA LAMC1 FMN1 AEN DTL ARHGEF18 CCDC6 MBOAT1 THNSL2 ISCA1 SVEP1 PPIL3 C1GALT1 ZNF394 EDARADD SNRNP200 DOK7 SIVA1 FBXO7 STYXL2 DOCK1 VPS28 NMD3 INF2 ZNF589 PTCD3 NDRG3 TRIM11 NAALAD2 BMF TSLIG1 PCF11 MTG2 ZNF132 ACSM5 ZNF766 CELF1 LMNB2 CRLF3 HSP90AB1 NOP56 L2HGDH FAM114A1 SHISAL1 ALS2CL OGFRL1 TXNL4B NEFH MED15 ART3 SPRED1 DHRS4 MPRIP LRRC38 L3MBTL1 SHPRH KPNA2 CD81 SCOC CNN2 SDF4 CBX6 NAPRT ZFAND5 CENPS NLRP2 POLA2 CYP4V2 BCR WNT5B ZNF611 SLC7A5 STEAP3 PYROXD2 CACNG8 DGKZ PSAPL1 ZNF551 PEAK1 NOL10 CARD8 PSMG3 STX10 SEMA6C TBC1D4 CSMD2 PLXNA4 IGFBP3 PKP2 CHST3 TNNT2 EIF3C CBLN3 RNF166 SNX13 CUL1 COX11 PLK5 PPIG LMF2 ACTR6 CATSPER2 TSLIG3B AHNAK2 SLC2A13 MCFD2 CCDC32 ATOH8 RNASEL SPATC1L ZNF37A LYSMD3 SP1 NUDT1 CCPG1 DNAH11 COL18A1 ACAT2 ZNF266 IDUA GALNT16 GOT2 NEIL2 FXN GATAD2A BRI3BP ADCYAP1R1 CDKN2B CCDC169 ACTC1 ARRDC4 PHLDB2 POP5 CD109 NIBAN1 NGFR KMT5C TRAM2 SPTSSA BMS1 FBXW8 SERTAD1 CMTM7 GLUL TTC38 SOX13 EPHB4 KXD1 SARS2 FANCL SMIM11 NUDT13 GPM6A TMEM14C ADAMTS17 TMCO1 NLE1 GSTZ1 HEBP2 CCDC122 PODN THOC5 DEF8 SNAP23 CEP104 DCHS1 GM2A UNC119B TNPO3 ZDBF2 DDN CSRP1 MYO5B SACM1L EIF3A WNT9A ATG4C RYK PTGFRN LPL YIPF2 BIRC3 PPP1R3E PDHX AGO2 HPN DROSHA BRAT1 OGFOD3 TRPV1 KCNJ5 BCKDK AGRN CNTNAP2 OSGEP CDC5L CRACR2B EEF1D SERINC5 TNFAIP8 SCUBE2 TESK1 EIF4E2 LIG4 EIF2S2 RPL9 YKT6 INTS10 TGOLN2 MAP2K3 AKR1B1 UCP2 GUCA1A MME CBARP SPICE1 ARMC10 ZNF33B QRICH2 LMOD3 ARID3B TRNP1 COLGALT2 FAM149B1 MROH1 STX2 LIAT1 LDAH PIEZO1 SETD9 NDUFS8 SCAMP2 MTARC2 LYNX1 ETHE1 DIRAS1 GSTM3 S100A3 CD164 TTC21B FRA10AC1 POMT1 ADA2 TXN LRP10 CCDC93 IFFO2 SIRT1 PLXNA2 RAPGEF4 TRAF1 PTRHD1 TASOR2 DDX21 ZKSCAN7 RASAL2 SCD ABRACL PSTK NOC2L PPM1A CCDC66 SLC66A2 KRT19 NABP2 GJA3 DYNC1LI1 KCNJ12 GPR108 DPH2 ELK3 SYT11 SH3BP1 PUS3 BCLAF1 ZNF292 STXBP6 STK10 CHLSN DDX11 PPARGC1B ACTL6A H4C16 NECAB3 PROSER2 NFATC1 COQ3 ABCD4 WFS1 MAPDA HDAC11 GSTO2 CCNG2

Column: elife-57345-supp1.xlsx-C_eGenes-ENSG00000004455
Genes (552): KATNBL1 HLA-F ACTR8 GPR108 SERAC1 ATP6V0E2 CSRP1 MED16 CYB5A LAMC2 HEMK2 CSF1 TAF6L CDC42BPG NEFM REC8 DIRAS1 ADAMTS10 TRIM44 TSSC4 CMTM5 EIF5A DHFR ZFP82 CDC37 STK17A ASAH1 VAMP2 ZNF782 SPRYD7 SDHAF1 XPNPEP3 SCNN1D EXO5 ULK3 SNRPA1 ARRDC4 PHYKPL NMD3 LSM14B SYNM SPTBN5 PACS1 FBLN5 PSMG4 BOD1L1 PCYOX1L S100A3 MZT2A RRP12 KCNA4 AIMP2 KLHDC8A BBOF1 PITPNA TVP23B METTL2A METTL2B ZNF329 DDIAS CAPRIN1 COMT ADAMTSL4 MRTO4 MYOM2 ATOH8 RHOA MYADM ADA2 CXADR ARHGAP1 SMYD1 MRPS9 GOT2 TMC7 FUT2 NCS1 RC3H1 HACD2 PABPC1L TM9SF1 CD276 BMP1 ZNF253 C1orf159 PXDC1 SNAP23 PER1 SLC16A3 DPYSL4 CEP19 ZNF318 ACSM5 ZNF766 LAMA2 KCNJ5 LYPLA1 PSMB7 VSTM2L TMX4 HMGN2 NGF ZNF584 KRT19 RFWD3 CCDC12 WDR62 SLC66A2 NAPEPLD NDUFB1 SPNS2 HLCS SLC25A37 BMS1 CPSF7 PPARGC1B AKR1B1 SEPTIN8 PIEZO1 LMOD3 VSIR ATG4C EIF2S3B ABCA7 ZXDC CCP110 KRABD3 MAPK12 RCN3 PRSS23 SARS2 CCDC180 ART5 ZNF763 FKBP10 TAF4B SFXN4 NIPAL4 RBBP5 HTRA1 PKDREJ RTEL1 SUPT7L CEP104 P4HA1 DRC8 SRPRA PCTP MYBPC3 FOXK1 FHOD3 TCN2 SLCO5A1 EIF2S2 XRRA1 S1PR3 MMS22L JPH2 DMAC2L UNC119B ZNF91 BSG ATP2B4 LRIG2 FLG DIP2A ITGA4 DDX11 MTCH1 TOMM34 TGDS KCTD20 SEMA6C CTC1 ASRGL1 SDC4 ARHGEF2 MPRIP BPNT2 ARMC10 ENTREP2 RACK1 CACTIN GALNS WFS1 NCLN PSMD2 ERGIC1 ZZEF1 ACSF3 SCN3B PHACTR4 RBM5 TSLIG1 ALG6 ZBTB48 TGS1 TMEM63A TRIP11 PLK5 PLXNA2 PLN FAAH PINK1 PPIA NBPF3 LACC1 UQCRB CGGBP1 TAGLN VIPR2 UCP2 CENPQ NUDT2 PARVA WDR45B CCDC169 DNAH11 NSMCE4A PDE4A PCDH9 ALDH16A1 ERAP2 PTP4A3 GUCA1B ZNF714 TPCN2 DACT3 ZNF792 BBS7 QPCTL COL18A1 COL6A1 SNRPN ZNF302 HSD3B7 BOK PSMC6 CCDC6 SUGP1 COMMD8 FPGS PSD3 VPS13A RNF103 WTIP GAPVD1 U2AF1 CPOX SLC16A14 PLA2G4C RMP64 GOLGA8A GRB2 SORD ZBTB44 KLHL11 ENOSF1 GGT1 TRIM11 MGMT ATF6 GSTM3 ANXA5 SLX9 DRAXIN LNX2 THNSL2 NEDD1 CDK14 HACD1 PRPH2 SH3BP1 POLE ZNF415 WDHD1 FAM241B TMEM38B OR2W3 DEF8 CNN2 TENT5C ACSF2 MIS18A ARF6 OBSCN SLC33A2 ZNF585A NOP16 LTO1 VRK3 ZBTB47 CBLN3 WBP1L ACP6 SGCG ZNF224 MAGI1 CIBAR1 BACH2 SLC6A12 CERS2 SLC51A MZF1 LAMC1 KIAA0040 GDI2 NEFH OSBPL5 MCFD2 SCOC TMEM106B LPP PHF19 DDN IGFBP5 SRSF5 COL4A4 WASF2 MANSC1 CCDC57 PHLDB2 L2HGDH CDKN2A COX6C UBXN6 ZSWIM9 ZNF548 KDM5B GUK1 NDRG3 LARS2 CRELD2 KCNJ12 GNAQ AP3S1 UCP3 RHNO1 KIF26B ZNF33B SFI1 LPGAT1 NAPRT METTL27 ZBTB40 RASAL2 CBL MAPKAP1 SIVA1 PDE1B IL6ST FAM20B ZNF177 SEC31B ACSL1 LMNA TMEM161A ABCB8 WNT5B PCDHB15 STYXL2 PCM1 NLRP2 CFL2 ZNF276 ABCD4 RIMOC1 ODAD3 HAP1 ZNF77 CSNK1A1 NPAS2 PHB1 HNRNPH1 ZBTB49 SATB2 REEP4 ZNF28 BCAS2 RMND1 AK5 SLC7A5 USE1 CCDC81 PHGDH EIF4A1 NCAPD2 ARFGAP3 NSA2 HNRNPK STK38 C1QTNF6 PLEKHA1 WIPF1 MYO6 GPS2 EXTL1 TRIP10 TBK1 ZNF79 EFHC1 METTL4 BRAT1 CYP4V2 ANKMY2 NSMF VSTM4 NUBP1 ZNF317 RPL28 RAB3GAP1 TTLL1 NUP160 PGAP1 VCAN LPL SDF4 CDK5RAP2 PRKRA PLK4 CMYA5 TTN FBXO10 TMEM71 AQR RPS15A ZKSCAN7 MYH6 NDFIP2 SAXO2 ZBED8 ADD1 PRRC2C HKDC1 NDUFB7 SSC5D PROSER2 SORCS2 PLCXD3 COG6 PSMF1 SHLD1 DDX56 MICAL2 MUC20 DELE1 HSP90AA1 PCNX2 ANXA11 NIBAN1 AMOTL1 ME2 MAP2K3 BLK PDZD8 DHRS4 SEZ6L2 TTC13 COQ4 HNRNPC PPARA KCNJ14 KMT5A HEBP2 RAPGEF4 TIMM21 NAP1L5 GFM1 CAPN3 CPEB3 RUSC1 CSPG4 RFX1 MAP1S TBC1D32 MAP6D1 ANKS6 RBMS1 MOB3A AHNAK2 GATAD1 FBXO28 PRR5 YY1 SNX19 PRPF38A NLRX1 FLCN RNASEL APRT SPART PAIP1 OSBPL1A HLA-A CBARP PANK3 SPATC1L RPSA ZNF189 QSOX1 XRN1 NUCB1 ATP6V0A1 IKBKB ATXN1 ARSG ST6GAL1 PRDM8 BCLAF1 PPAT ZNF37A BCR HSPG2 DARS2 STARD5 STARD13 LRRC15 TRIM67 EMP2 SPATA20 CAVIN4 ZNF749 IBTK CTSC SOHLH2 UCK2 ZNF419 ACTC1 WLS MORN4 NUP205 MAPK14 LDHA CD74 ZNF618 GPR137C TGOLN2 MEGF6 XPR1 EML2 NDUFS8 PTRHD1 SETD9 CCZ1B PSAPL1 CLN6 BCS1L SMIM8 DES ESYT2 PHF11 MAPDA

Column: elife-57345-supp1.xlsx-D_eGenes-ENSG00000004455
Genes (455): CMTM7 SPART AMOTL1 CMYA5 PARVA ZNF266 INTS1 KLHL24 SORD VCAN UBE3D GSTM3 CCDC6 MICU3 BBS5 NIPSNAP1 ADHFE1 MFSD12 CRCP TMCO1 SEC22A ADRB1 GOLGA5 POP1 ARF4 UPF3A SUPV3L1 ANKLE2 ORMDL1 ISCU CCDC122 TIMM9 ISG15 RECQL ZNF276 NUCB1 NINJ2 KDM8 QSOX1 SIRPA EVL MEF2A C2CD2L RYK PPIA PIEZO1 FGFR3 SCOC TNKS HPF1 ZNF543 CSNK2A1 NOD1 FUCA1 LGALS8 LMF2 IWS1 PGAP1 CCT6A HPS1 PPP4R2 CXADR CPS1 CCDC81 AGRN AP1B1 MOB1B APIP COPB2 FRAS1 ZMYND19 TGM1 TARS1 GSTP1 RRP12 SUPT5H ZNF584 GOLPH3 ZNF28 CCNB1 RBM22 CEP20 UCP2 OSGEP TSG101 PASK TMEM106B CAT MPP2 PAFAH2 M6PR CD320 EIF3D SRSF11 MUC20 OSBPL5 PPP1R12C CCDC32 ANXA5 NCLN ATP8A2 KIF1B EIF2S3B CAPRIN2 CDK13 PLPP3 NRXN3 FOXP4 CAB39 APOL2 AKT2 RPSA RPS9 SFXN4 GOT2 CYP2E1 CFAP74 TRAPPC13 FOXRED2 TNNT2 HSPG2 USP6NL ZNF517 METTL2A LGI2 ACSM5 KNOP1 ERAP1 PPFIA1 SPTY2D1 CLCN3 GPATCH4 DAGLB DUOX2 LTO1 COL6A1 TUBA3D SLC25A37 HLA-F SHC2 ANKS1B KIAA1614 HECW2 FAAP24 EIF3C PSMC6 RIMKLB TMEM44 CCDC12 MED17 GPR17 ZDHHC2 PANK3 TSPAN11 CNPY3 UBOX5 FOXC1 PKP2 UEVLD DES WRN NCAPD2 AEN WEE1 CWC15 LMOD3 ADAMTS5 NUP205 LIAT1 RNPEP RPL9 CCT7 BCR METTL2B C9orf72 SLC38A12 ZNF83 FBLN5 XPR1 ABCD4 DLG1 GDF11 DDX21 GAPDH SLC30A6 HMGN2 ACTR8 TMED8 C2CD4C RPUSD4 PDHX ZNHIT6 MAPK8 BFSP1 WNT5B MGAT4B LRRC27 ST6GAL1 ZBTB38 TBX18 IER5 ATXN3 FKBP8 C8orf82 GBP3 AQP10 NAAA MLXIP METTL4 ATP7B NOL10 LRRC15 ECHDC3 AMH RASAL2 PLXNA2 MRTFA NBPF3 STAMBPL1 HSP90AA1 AQR ANKRD49 ZNF37A LZTS2 RAP1GAP2 DFFB GPR108 RAVER1 ZSWIM9 NAPRT ANKRD27 FHIP1A ZBED3 SYT2 EIF2B2 CRIP2 KNL1 IFT70A PRKRA STK24 CERS6 CTDP1 ZC3H13 SLC2A11 DAAM2 SLC30A1 ZNF776 AHNAK SPRYD7 MYH6 MAPDA TRIM5 STK25 HLA-A ZNF792 METTL27 DHFR TAF8 APCDD1L HLTF FBXO28 CHMP2B PLA2G4C SERAC1 SETD9 MRTO4 LYNX1 CARD8 DDX56 ITPA SLC16A14 ASAH1 F2RL3 BDP1 ZNF135 SPATA20 PACS1 SAFB2 TEKTIP1 PTAR1 SMC2 ZBTB47 ANO8 AGPS ENC1 SCARB2 ADRM1 RANGAP1 HEMK2 ARMC10 DIRAS1 RNF181 ZBTB49 TM7SF3 GNPDA2 KCNA1 TYSND1 ZNF445 TTLL4 NCOA1 PRKCD CENPQ NLRP2 SEMA5A NOP56 ZDBF2 AP1G2 ACOX1 CCDC50 MYO1G KLHDC7A ANTXR1 ZNF749 ACTA1 EXT2 PLK5 TMUB1 VPS26C LRRC38 IL33R EIF5A C19orf12 CD151 HK1 CHST14 WFS1 CNN2 CYP4V2 TSC22D4 SHLD1 SSC5D SYPL2 KCNJ5 ARAP3 NEFH NSA2 MTG1 MICAL2 SYNM ANK3 CANX SRSF5 CLN5 OR2W3 RSPH3 ADA2 TULP3 PMVK BTN3A2 ZBED8 RNF141 FAM185A DACT3 TNFRSF19 CLSTN1 RC3H1 RNF126 ZNF398 FJX1 CDR2L USE1 LDHA PYGB ACSL1 SLFN5 PRP4K RHPN1 FASTKD2 DBF4B NEIL2 TEAD2 ACADVL FGFR1 DCHS1 GALNT11 WTAP CCDC57 RASSF2 ZNF302 CHRAC1 PSAPL1 CLN8 TRAF1 SPTBN5 NOP16 MIS12 DOK3 DDX11 ERGIC1 TTC4 CLSTN2 SNW1 ATP2B4 SLC6A1 RRN3 JPH2 ZNF468 CERCAM HEBP2 TOR1B IFT88 ERAP2 CPSF2 FGD4 VAMP2 ETV1 RNASEL GALNS PDGFB DOP1B SLC44A1 KCNA4 PTOV1 ZNF419 ZFR2 CD164 DKK3 SDF4 OBSCN GFM1 BMPR1B THNSL2 RDH14 SCRN3 IFNAR1 RPL36AL NDRG3 SIVA1 TTC38 ABHD11 LYPLA1 ATP6V0E1 ZC3H11A HTRA1 OPA1 NAXE LAMA2 TRIM24 CERS2 REST LAMC1 COX6C CCDC27 DEF8 S100A3 PRPF3 MED13 ZSCAN22 AHNAK2 OTOGL MZT2A DHRS4 CLN6 YY1AP1 COMT

Column: elife-57345-supp1.xlsx-Dynamic_eGenes-ENSG00000010810
Genes (321): C2CD2L SPTSSA TRMT61A GRHL1 BMP1 SLC38A12 PPARGC1B ZNF468 VIPR2 H4C16 CDKN2B HNRNPK NDRG1 TNPO3 ATP7B NINJ2 C1QTNF6 NDUFA10 DPYSL4 ZNF577 MZF1 INTS10 RIGI PDE4A UTP3 PHF19 MAPK14 RNF166 AP1B1 NGFR TASOR COL4A4 U2AF1 ZNF548 ZFAND5 ADHFE1 RFX1 PCYOX1L GNAQ ZNF618 ADAMTS10 CSMD2 SMYD1 CDK5RAP2 ARRDC1 BFSP1 TNKS CYP26B1 RAPGEF3 ANO8 MOB3A ENOSF1 ETV1 NCS1 RMND1 CPOX STK10 PLXNA4 TTC13 THBS2 WEE1 ZNF292 CTDP1 C19orf12 ZNF473 STX2 CHMP7 XRN1 CAPRIN1 MYO5B MRTFA DAGLB ACSF2 ANK3 TATDN2 OGFOD3 ZFP41 PITPNA DPAGT1 KLHDC1 SPATC1L ACOX1 ZNF354C THY1 FPGS FLG RAVER1 MED17 ATP6V0E1 CD81 SEC31B CBL DENND5B BLVRA ZNF776 PTAR1 ICA1 FAM114A1 DAAM2 ZNF845 LRIG2 PSD3 STXBP6 SUPV3L1 SLC2A11 AGO2 AGPS CARD8 LDAH ADRM1 SLC30A6 FMN1 UEVLD ORMDL1 AFF3 BCLAF1 TSPAN11 ZNF445 TMX4 MMS22L NOD1 OPA1 POMT1 PPAT TRIM67 ARAP3 ZNF33B CHRAC1 MAGI1 TPCN2 SYT2 ZBTB47 BRI3BP NOL10 PUS3 HELLS STK38 SPOCD1 PCDHB14 INPP5K CACNA1G SVEP1 MYADM MFSD12 CTTNBP2NL PLIN4 NIPSNAP1 ANKRD27 SLC5A12 ANTXR1 DUOX2 IL11 TNFSF12 CCDC93 DTYMK NUP160 ACAT2 EDARADD SCARB2 NUP205 WLS NEDD1 SPART NEFM CENPS CDK13 PODN ULK3 STK25 C1orf159 EML2 PCNX2 FAM161B SAFB2 COQ3 CUL2 KRABD3 EIF2B2 SYNM CITED2 INO80C NCAPD2 LRRC27 APOL2 SHD KAT14 SV2C FREM2 WASF2 SNX13 RPS6KA2 ZBED3 IDUA XPNPEP3 SERTAD1 DGUOK WIPF1 MTG2 GTPBP3 CDC5L PRP4K CHID1 LSM7 HMGN2 ENTPD6 DTX2 ZNF224 DGKZ BBOF1 STARD3NL TGOLN2 PPARA RBM5 IFNAR1 TBC1D32 ZC3HC1 POLR2E CACTIN C1orf174 NAALAD2 MITF ZDBF2 ZNF398 PPM1A FBXW8 ZNF551 PAFAH2 PPP4R1 TSLIG3B MLXIP RANGAP1 ANXA11 SCAMP2 SORCS2 VSTM4 NDFIP2 OGFRL1 MGAT4B NFIC PXDC1 CCDC81 TRMU NABP2 FRMD5 BPNT2 TRAM2 POP5 LRRC42 SLC7A5 L3MBTL2 CLSTN1 GTF2A1 MAPKAP1 FGFR3 APRT CELF1 PHGDH YIPF1 DZIP3 WTIP ZNF543 ISCU NLE1 RFC2 FGD4 TSC22D4 PRMT2 OR2W3 ZNF415 ACADVL QPCTL SLC39A13 SUPT5H PDXK ZNF91 CCDC6 PSTK CHSY1 BLK KCNA1 NAAA DRAXIN CCP110 SLC6A12 PDGFB ASAH1 WDR91 TNFAIP8 MICAL2 AKT2 RSPH3 HSD3B7 HNRNPH1 KIF26B SSC5D C8orf82 KIAA0040 TTN LOX SFI1 SPTY2D1 TRIM24 CACNG8 CCDC50 PPP1R12C ANKMY2 MALSU1 TBC1D4 KLHDC8A FOXK1 VPS28 PCF11 CRELD2 ITPA GOLPH3 CTC1 SHLD1 ARRDC4 ZNF266 CARD10 LMNB2

Column: elife-57345-supp1.xlsx-GWAS-Unnamed_2
Genes (8): NINJ2 CDKN2B GRHL1 RNF166 CDC5L EDARADD EIF2B2 TBC1D4

Column: elife-57345-supp1.xlsx-GWAS-Unnamed_3
Genes (9): CDC5L ZC3HC1 NINJ2 EDARADD GRHL1 RNF166 CDKN2B EIF2B2 TBC1D4
